Gene lists read by software from the paper's tables and supplementary files (Rummagene). Names were converted to human gene symbols, whatever the organism studied; row order is not kept.

Genes (21): ANKRD30A, CNTNAP5, COX7B2, DNTT, EPYC, MAGEA1, MAGEA11, MAGEA12, MAGEA3, MAGEA4, MAGEA6, MAGEA9B, MAGEC2, NLRP4, POTEM, RPE65, SMC1B, SPMIP7, TGM4, TRIM51, UMODL1
Column: 12859_2016_1150_MOESM6_ESM.xlsx-df_imppos_csv-Gene

Genes (7): COX7B2, MAGEA11, MAGEC2, NLRP4, RPE65, TRIM51, UMODL1
Column: 12859_2016_Article_1150.nxml--Gene
Caption: CTAG1A peptide has been demonstrated [52]. This target was not in our list of 62**7**  Predicted off-targets associated with target SLLMWITQC-HLA-A*02:01 derived from CTAG1A/NY-ESO-1GRID1ITGAMCABIN1NPC1L1DMDPHTF2KIRREL2FBXL22LRBASIMC1BNC1DNAH1VWA5B1SLC16A14DNAH2SYNGR4CCDC38IL2

Genes (18): BNC1, CABIN1, CCDC38, DMD, DNAH1, DNAH2, FBXL22, GRID1, IL2, ITGAM, KIRREL2, LRBA, NPC1L1, PHTF2, SIMC1, SLC16A14, SYNGR4, VWA5B1
Column: 12859_2016_Article_1150.nxml--Off_target_gene

Paper: PMC4955262
